Source: Rummagene, which extracts columns of genes from supplementary tables. Genes are given as human symbols even where the study used another organism, and not in the table's order.

Genes (18): PDE7A, GRK6, ESR2, DYRK1A, CSNK2A1, PABPC1, HRH3, ESR1, DRD3, ELANE, DYRK1B, HDAC4, HDAC6, PIM1, ABCB1, CLK1, NLRP3, ADORA2A
Column: RA-OLF-D6RA09076A-s001.pdf-5-Common_name

Genes (24): RXRA, EDNRA, PGR, ALOX15, CYP4A11, PTPN1, MCL1, PDE3A, PTGER1, DHFR, NR4A2, AKR1B1, MAOB, PTGER4, MIF, STAT3, NR3C1, CYP4F2, FLT3, ENPP2, SLC1A3, TYMS, CDC25B, ACHE
Column: RA-OLF-D6RA09076A-s001.pdf-6-N_A

Genes (28): MMP2, BRAF, PIM2, AR, PTGES, MMP9, OPRM1, ACACB, PTGS1, MAPK14, ALOX5, PTGS2, CTSS, CA9, HTR2B, SRD5A2, CA1, CA12, NQO2, NR4A1, GSK3B, MPI, ADRB2, CA2, PRSS1, OPRD1, MAPK10, CYP19A1
Column: RA-OLF-D6RA09076A-s001.pdf-7-OPRK1

Genes (15): NFE2L2, GABRA6, GABRA4, IDO1, NAAA, CYP11B2, GABRA3, GABRA1, KCNA3, GABRA2, MAPK8, AKR1C1, CYP11B1, SLC26A6, GABRA5
Column: RA-OLF-D6RA09076A-s001.pdf-8-MAOA

Genes (22): NR4A3, DYRK1A, KEAP1, SLC22A12, ALOX5, PDE4A, PRSS1, CLK2, HDAC4, CHEK1, PDE7A, ABCB1, HSP90AA1, GSK3B, NR4A2, LDHA, KLKB1, FEN1, PDE3A, HDAC6, FFAR4, NR4A1
Column: RA-OLF-D6RA09076A-s001.pdf-9-PDE5A

Genes (24): FAAH, CYP26A1, SLC9A1, RXRA, MMP13, SCN10A, ELANE, PTGER4, HRH3, GRK6, DYRK1B, PTGS2, CFTR, TMPRSS15, CTSC, SCN5A, CLK4, NLRP3, PTGER1, ERN1, CLK1, PHGDH, DPP4, NQO2
Column: RA-OLF-D6RA09076A-s001.pdf-10-TNKS

Genes (18): SLC6A4, PIM1, SLC6A2, PDE4B, F10, CHRM3, PDK2, ENPP2, PTPN1, CTSL, LDHB, CD274, STAT3, SLC6A3, FFAR1, PPARG, MAOB, BCL2L1
Column: RA-OLF-D6RA09076A-s001.pdf-11-CTSK

Genes (25): CTSS, CYP26B1, KEAP1, PTPRC, PGR, PABPC1, PTPN11, PDE10A, TDP1, ACACB, RAF1, HSD11B1, EGFR, SCN9A, BRAF, MAPK14, ESR2, ERCC5, CSNK2A1, DRD3, CHRNA7, CNR2, NR3C1, CNR1, S1PR1
Column: RA-OLF-D6RA09076A-s001.pdf-12-N_A

Genes (22): HDAC6, DYRK1B, CLK4, HDAC4, FEN1, LDHA, NR4A3, IRAK4, PDE3A, PDE7A, PRSS1, CLK1, NR4A2, DYRK1A, C3AR1, HSP90AA1, GSK3B, CLK2, PIM2, FAAH, NR4A1, PRKDC
Column: RA-OLF-D6RA09076A-s001.pdf-13-RARA

Genes (20): NLRP3, CYP11B2, PTGER1, HRH3, KLKB1, TNKS, GRK6, CHEK1, FFAR4, PDE5A, NR1H2, PDE4B, PTGER4, NR1H3, CYP11B1, CHRM3, BCL2L1, ALOX5, ATM, CTSC
Column: RA-OLF-D6RA09076A-s001.pdf-14-ABCB1

Genes (20): GABRA5, PDE4A, GABRA4, MMP13, CHRM1, F10, PDE10A, GABRA2, PRKCA, PDE2A, GABRA1, GABRA3, GABRA6, PRKCD, ENPP2, PTGS2, CYP17A1, PDK2, PTGS1, CDC25B
Column: RA-OLF-D6RA09076A-s001.pdf-15-N_A

Genes (24): NOS2, ELANE, TNF, NPY5R, ADORA1, HRH4, SCN5A, BTK, JMJD6, KIT, DPP4, MAPK8, CTSK, S1PR2, BTN3A1, RASGRP3, PABPC1, MDM2, ADORA2A, ACACB, ALOX15, MME, KCNA3, CHRM2
Column: RA-OLF-D6RA09076A-s001.pdf-16-PTPN1

Genes (23): PTGER4, HSP90AA1, PTGS2, PRSS1, PTGER1, LDHA, DHODH, HDAC4, NR4A3, HSD11B1, PDE7A, PDE3A, KLKB1, SCN5A, NR4A1, HDAC6, CNR2, FEN1, SCN10A, SCN9A, CLK2, NR4A2, MAPK14
Column: RA-OLF-D6RA09076A-s001.pdf-17-BRS3

Genes (21): SCN9A, FAAH, ERCC5, PDE4B, DYRK1B, HRH3, CLK4, FFAR4, MMP13, SRD5A2, ABCB1, IRAK4, DYRK1A, TNKS, GSK3B, GRK6, CTSC, PDE10A, SCN2A, CLK1, CHEK1
Column: RA-OLF-D6RA09076A-s001.pdf-18-ALOX5

Genes (17): SLC9A1, SLC6A2, DRD1, PDE4A, MAPK14, NLRP3, NQO2, ELANE, ESR1, PDE5A, SLC6A3, HTR2A, TMPRSS15, PHGDH, DPP4, SLC6A4, MAPKAPK2
Column: RA-OLF-D6RA09076A-s001.pdf-19-PDE2A

Genes (25): PRKD1, SIRT2, PPARG, S1PR2, CYP26A1, PTPN1, ACACB, MAOB, PGR, STAT3, EGFR, PRKD2, RXRA, DHODH, PRMT5, RAF1, CYP1B1, ENPP2, CTSS, PRKD3, SCN3A, MAPK11, CTSK, KEAP1, PABPC1
Column: RA-OLF-D6RA09076A-s001.pdf-20-PIM1

Genes (23): ALOX5, CHEK1, LDHA, PTGS2, PTGER4, HSP90AA1, TMPRSS15, HDAC6, MMP13, HDAC4, S1PR3, PTGER1, PDE3A, NR4A1, F10, CHRM3, PRSS1, PDE7A, S1PR1, NR4A3, PDE4A, TYK2, NR4A2
Column: RA-OLF-D6RA09076A-s001.pdf-21-BRAF

Genes (22): CLK4, PPARA, MAOA, ELANE, CTSC, CLK1, PPARD, CLK2, ESR1, PDE4B, FEN1, FFAR4, DYRK1A, ERCC5, PPARG, ERN1, NQO2, KLKB1, DYRK1B, EGFR, PTPN1, ALOX15
Column: RA-OLF-D6RA09076A-s001.pdf-22-GRK6

Genes (22): FLT3, ABCG2, SRD5A2, PDE2A, ABCB1, SCN5A, PDE10A, PDE5A, GSK3B, HSD17B2, CNR2, KCNH2, ACHE, HSD17B1, ESR2, CNR1, PTPN11, SCN10A, SCN9A, PIM1, APP, MAPKAPK2
Column: RA-OLF-D6RA09076A-s001.pdf-23-BCHE

Genes (21): EDNRA, SCN3A, MAOB, PTPN6, DPP4, CHRM3, HTR2A, ANO1, KCNA5, PTPN2, UTS2R, FFAR1, SCN2A, ABCC1, DRD1, SUCNR1, PDE4D, SRD5A1, FAAH, TNKS, SLC9A1
Column: RA-OLF-D6RA09076A-s001.pdf-24-HRH3

Genes (24): PRSS1, SLC6A4, FFAR4, HDAC4, PGR, DGAT2, HDAC6, LDHA, NR4A1, PDE7A, NR4A3, NR4A2, ERBB2, DUSP3, NTRK2, HTR2C, HTR6, AKR1B1, HSP90AA1, CTSC, PTGS2, ACACB, NTRK1, PDE3A
Column: RA-OLF-D6RA09076A-s001.pdf-25-CTSK

Genes (23): PRKD2, CLK2, CLK1, PRKD1, PTGER4, FEN1, ALOX5, HRH3, DYRK1B, PTGER1, NQO2, ABCB1, SCN5A, DYRK1A, SLC9A1, TNKS, CTSK, PRKD3, CLK4, PDE4B, HSD11B1, GRK6, C3AR1
Column: RA-OLF-D6RA09076A-s001.pdf-26-KLKB1

Genes (23): MMP13, MAOB, SCN9A, KCNH2, NR3C1, SCN10A, PDE4A, ERBB2, S1PR2, PABPC1, MME, FAAH, CHRM3, CHEK1, S1PR1, DPP4, ANO1, ERN1, EGFR, SLC6A4, SLC6A2, S1PR3, SLC6A3
Column: RA-OLF-D6RA09076A-s001.pdf-27-GSK3B

Genes (17): CYP19A1, TMPRSS15, MAPK14, CA2, IRAK4, NLRP3, MAPKAPK2, CA9, HTR2A, PDE5A, S1PR5, PDE10A, PDK2, PHGDH, SCN2A, TNIK, HSD17B2
Column: RA-OLF-D6RA09076A-s001.pdf-28-SIRT2

Genes (24): UTS2R, CYP26A1, BRAF, NR4A3, PDE7A, FEN1, HSP90AA1, RAF1, ESR1, HDAC6, NR4A1, HDAC4, LDHA, TNKS, NR4A2, CLK2, PRSS1, PDE3A, MAOA, ELANE, KLKB1, PDE2A, AR, ACACB
Column: RA-OLF-D6RA09076A-s001.pdf-29-CA1

Genes (16): CLK4, DYRK1B, GRK6, HRH3, CHEK1, PDE4A, PTGER1, PTGS2, CTSC, PTGER4, DYRK1A, GSK3B, CLK1, DPP4, FFAR4, FAAH
Column: RA-OLF-D6RA09076A-s001.pdf-30-ABCB1

Genes (24): MAOB, ALOX5, ENPP2, ELANE, CSNK2A1, TMPRSS15, PDE4B, PTPN1, SLC6A4, NLRP3, SCN5A, PHGDH, ESR2, RXRA, SLC6A3, PIM1, CYP26A1, SLC6A2, SCN10A, MMP13, PPARG, F10, SLC9A1, PABPC1
Column: RA-OLF-D6RA09076A-s001.pdf-31-NQO2

Genes (22): PDK2, TDP1, TNKS2, LDHB, CFTR, ACACB, CDC25B, S1PR1, DRD3, ERCC5, CTSK, STAT3, BRAF, SRD5A2, PTPN11, SCN9A, ERN1, HSD11B1, CD274, ESR1, CHRM3, MAPK14
Column: RA-OLF-D6RA09076A-s001.pdf-32-KEAP1

Genes (24): DYRK1A, LDHA, CYP2A6, JAK2, HDAC4, GSK3B, IRAK4, NR4A1, PDE7A, PRSS1, CA12, PTGS1, TMPRSS15, NR4A3, TYK2, MMP12, PDE2A, RAF1, NR4A2, JAK1, PDE3A, HSP90AA1, CA2, HDAC6
Column: RA-OLF-D6RA09076A-s001.pdf-33-PDE10A

Genes (21): HRH3, ABCB1, TNKS, PTGER4, DYRK1B, CTSC, FEN1, SLC6A3, CLK2, PTGER1, CLK1, FAAH, DPP4, FFAR4, PDE4A, CLK4, GRK6, NQO2, SLC6A4, PTPN1, PHGDH
Column: RA-OLF-D6RA09076A-s001.pdf-34-KLKB1

Genes (21): DRD3, PDE4B, PIM1, STAT3, CSNK2A1, CYP26A1, MMP12, SCN5A, ERN1, ELANE, MAOB, TDP1, NLRP3, CFTR, PTGS2, KEAP1, MMP13, CHEK1, PTPN11, ACACB, ALOX5
Column: RA-OLF-D6RA09076A-s001.pdf-35-SLC6A2

Genes (20): S1PR1, BRAF, SCN10A, PDK2, CTSK, SLC9A1, CA1, BMP1, CA2, PPARG, ESR2, PRMT1, F10, PPARD, PRKDC, ERCC5, RXRA, AKR1B1, ESR1, SRD5A2
Column: RA-OLF-D6RA09076A-s001.pdf-36-N_A

Genes (21): NR4A2, IRAK4, HDAC4, PABPC1, HDAC1, HDAC6, ENPP2, PPARA, PDE10A, PTGER2, PDE3A, NR3C1, PDE7A, BCL2L1, PDE5A, SCN2A, SIRT2, NR4A3, MAPK14, NR4A1, SCN9A
Column: RA-OLF-D6RA09076A-s001.pdf-37-CD274

Genes (25): DYRK1B, FEN1, CA9, CA14, CLK1, CLK2, HSP90AA1, DYRK1A, ESR2, TNKS, CA1, NR1H2, PTGS2, CA12, KLKB1, DPP4, CTSC, CHEK1, GSK3B, PRSS1, CA2, NR1H3, ABCB1, HSD11B1, CLK4
Column: RA-OLF-D6RA09076A-s001.pdf-38-LDHA

Genes (17): CTSK, FAAH, SCN5A, PTGER1, PDE4B, MMP13, JAK2, TMPRSS15, PDE4A, PTGER4, TYK2, ELANE, ALOX5, HRH3, FFAR4, JAK1, PHGDH
Column: RA-OLF-D6RA09076A-s001.pdf-39-GRK6

Genes (22): NQO2, SLC9A1, MAOB, PDE10A, SLC6A3, PTPN1, MAPK14, FLT3, CDK2, AR, PIM1, EGFR, ACACB, PDE2A, PDE5A, CHRM3, RXRA, NLRP3, JAK3, ENPP2, ERBB2, CYP26A1
Column: RA-OLF-D6RA09076A-s001.pdf-40-SCN10A

Genes (21): PDE7A, SLC6A2, PDE3A, CNR2, CNR1, AGTR1, ALOX15, PPARG, TACR3, PABPC1, NR4A2, RAF1, IRAK4, PTPN11, PTGS1, NR4A1, BCL2L1, SLC6A4, AGTR2, SCN9A, STAT3
Column: RA-OLF-D6RA09076A-s001.pdf-41-F10

Genes (22): PTGS2, ALOX5, HDAC4, SLC9A1, SCN9A, PTGER1, FEN1, CLK4, HDAC6, HSD11B1, ABCB1, FFAR4, DYRK1A, SCN5A, LDHA, HSP90AA1, PTGER4, PRSS1, KLKB1, SCN10A, CLK2, DYRK1B
Column: RA-OLF-D6RA09076A-s001.pdf-42-NR4A3

Genes (20): TNKS, S1PR2, S1PR1, ERCC5, HRH3, GSK3B, FAAH, PDE10A, IRAK4, PDE4B, SCN2A, CHEK1, CTSC, PRKD3, PRKD2, PRKD1, MMP13, PDE2A, GRK6, SRD5A2
Column: RA-OLF-D6RA09076A-s001.pdf-43-CLK1

Genes (16): SLC6A2, NLRP3, PGR, HTR2A, MAPKAPK2, ESR1, SLC6A3, PHGDH, DRD1, NQO2, SCN3A, MAPK14, PDE4A, CYP1B1, PDE5A, DPP4
Column: RA-OLF-D6RA09076A-s001.pdf-44-S1PR3

Genes (24): S1PR5, CTSK, CA1, MME, ENPP2, CA2, RAF1, PIM1, EGFR, SIRT2, CYP26A1, ANO1, TMPRSS15, DHODH, RXRA, HSD17B2, ELANE, BRAF, MAOB, CTSS, PABPC1, CA12, CA9, TNIK
Column: RA-OLF-D6RA09076A-s001.pdf-45-SLC6A4

Genes (22): MAPK14, ACACB, DYRK1B, HDAC6, NLRP3, PTGER1, PTGS2, PRSS1, GSK3B, PDE7A, PABPC1, ABCB1, HRH3, HDAC4, NR4A1, ALOX5, HSP90AA1, DYRK1A, ELANE, NR4A2, PTGER4, PTPN1
Column: RA-OLF-D6RA09076A-s001.pdf-46-Block_A_3_5a_5b

Genes (37): MMP13, SCN2A, SCN10A, DPP4, ESR1, NR4A1, PDE4B, ALOX5, CHEK1, HRH3, LDHA, HSP90AA1, DYRK1B, ABCB1, PDE5A, NR4A3, SLC9A1, PTGS2, DYRK1A, PDE4A, FFAR4, CTSC, FAAH, PTGER4, HDAC4, PDE2A, SCN9A, PDE7A, PDE10A, PTGER1, FEN1, PRSS1, NR4A2, HDAC6, TNKS, GSK3B, SCN5A
Column: RA-OLF-D6RA09076A-s001.pdf-46-Block_B_5c_5d_5e

Genes (37): DYRK1B, FFAR4, GSK3B, NR4A2, SLC9A1, DYRK1A, HSP90AA1, PTGER1, NR4A1, PTGS2, SCN10A, ALOX5, PDE7A, CHEK1, DPP4, SLC6A3, NR4A3, PDE4A, LDHA, HDAC6, FEN1, FAAH, CTSC, ABCB1, ELANE, MMP13, HDAC4, NLRP3, PHGDH, TNKS, HRH3, TMPRSS15, SLC6A2, SCN5A, PTGER4, PRSS1, CYP26A1
Column: RA-OLF-D6RA09076A-s001.pdf-46-Block_C_5f_5g

Genes (37): MMP13, PDE7A, NR4A1, CA2, CA9, PTGER4, CTSK, CHEK1, PRSS1, ABCB1, FFAR4, DYRK1B, NR4A3, HRH3, DPP4, DYRK1A, ELANE, PDE4A, PDE4B, PTGS2, CTSC, NR4A2, PTGER1, CA1, CA12, GSK3B, LDHA, FEN1, HSD11B1, PHGDH, TNKS, HSP90AA1, HDAC4, FAAH, SCN5A, HDAC6, ALOX5
Column: RA-OLF-D6RA09076A-s001.pdf-46-Block_D_5h_5i

Genes (17): DYRK1B, PTGER4, PTGS2, PRSS1, HRH3, GSK3B, NR4A2, DYRK1A, ABCB1, ELANE, ALOX5, HDAC6, HDAC4, PDE7A, PTGER1, NR4A1, HSP90AA1
Column: RA-OLF-D6RA09076A-s001.pdf-46-Final_common

Genes (8): EGFR, SLC6A4, HTR2A, ELANE, MAOB, ACACB, CTSK, CHRM3
Column: RA-OLF-D6RA09076A-s001.pdf-47-TMPRSS15

Genes (31): DRD3, IRAK4, PABPC1, F10, CSNK2A1, ESR1, CTSK, ERN1, MAOB, PDK2, CD274, ACACB, ESR2, ERCC5, BRAF, KEAP1, RXRA, PDE4B, PDE10A, STAT3, CFTR, TDP1, MAPK14, SCN9A, MMP12, PTPN11, S1PR1, CA2, PPARG, SLC6A4, SRD5A2
Column: RA-OLF-D6RA09076A-s001.pdf-47-PTPN1

Genes (18): SLC6A3, MAOB, SLC6A4, RXRA, IRAK4, NLRP3, SCN10A, SLC6A2, EGFR, SLC9A1, MAPK14, PDE10A, CYP26A1, RAF1, PABPC1, PDE2A, SCN9A, PDE5A
Column: RA-OLF-D6RA09076A-s001.pdf-47-TMPRSS15_1

Paper: PMC13812657
